Paper: PMC9476319
Source: Rummagene, which extracts columns of genes from supplementary tables. Genes are given as human symbols even where the study used another organism, and not in the table's order.

Column: Table2.XLSX-Sheet1-gene_set
Caption: Click here for additional data file
Genes (28): ABAT ABCD1 ABHD3 ACADM ACAP1 ACP5 ACTN4 ADAM28 ADAMTS3 ADRM1 AICDA AIF1 AIM2 AKT3 ASB2 ASGR2 ATM B3GAT1 BTN2A2 CBX6 CCL3L1 CCR2 CD22 CD70 CREB5 CYP27A1 GIPR IL17A

Column: Table2.XLSX-Sheet1-Unnamed_3
Caption: Click here for additional data file
Genes (27): ADAM12 AHCYL1 AHNAK AHSA1 APOL3 AQP9 AXL BIRC3 C1QC CASP3 CCL1 CCNA2 CD101 CD14 CD180 CD72 CDA CDK5R1 CFP CPA3 CSRP2 CYBB DAB2 DDX55 IL17RA SMCO4 TBX21

Column: Table2.XLSX-Sheet1-Unnamed_4
Caption: Click here for additional data file
Genes (27): ADAM8 ADCY9 ALDH1A2 ARHGAP10 ASGR1 BRIP1 BST2 BTN3A2 C1GALT1C1 C2CD4A C5orf15 CAPG CASQ1 CCL14 CD109 CD2 CD79B CDKN3 CHST15 CLEC5A CMA1 DAPK1 DDX17 DYRK2 IRAG2 NIBAN3 PDCD1

Column: Table2.XLSX-Sheet1-Unnamed_5
Caption: Click here for additional data file
Genes (28): AHCYL2 ALDH3A2 AQP3 ATP10D BCL6 BLK C1orf54 C2CD4B CCL20 CCL23 CCL3L3 CCT6B CD1D CD300E CD86 CDH2 CDHR1 CLCN5 CNPY3 CTSG DLC1 F13A1 FCRL1 FOSB FOXP3 HIGD1A RPL37A S100A12

Column: Table2.XLSX-Sheet1-Unnamed_6
Caption: Click here for additional data file
Genes (28): ALCAM ALDH9A1 APOBEC3A ARHGAP15 C3AR1 CA2 CARD8 CCL26 CCL4 CD19 CD200 CD207 CD37 CNPY4 CRTAM CXCR4 DARS1 DCAF12 DNAJC12 ENPP1 FCER1G FCRL3 IDH3A ITGA4 NOTCH3 PGGHG RRP12 UPK3A

Column: Table2.XLSX-Sheet1-Unnamed_7
Caption: Click here for additional data file
Genes (28): ACTG1 AKR7A3 ALOX15 B3GALNT1 BMI1 CASP5 CCL18 CCL5 CCR5 CD300LB CD302 CD3D CD83 CPM CREB1 CSF2RA DOCK9 DRC2 DUSP6 DYNLL1 FCER1A FCGR2A FCGR3B FCRL5 GPR183 IL3RA L1CAM MS4A1

Column: Table2.XLSX-Sheet1-Unnamed_8
Caption: Click here for additional data file
Genes (28): AMT ANXA5 ATP5F1B BBS12 BZW2 CCNB1 CD160 CD209 CD3E CD84 CEACAM3 CNR1 CRTC2 CTSZ EXOSC9 FCGR2B FCN1 FCRL4 FCRLA FGF7 GNAI1 GPR137B GPRC5C LIPA MAGED1 MMP25 NR4A3 TNFRSF17

Column: Table2.XLSX-Sheet1-Unnamed_9
Caption: Click here for additional data file
Genes (26): ARL1 ATP5MG ATP6V1B2 BST1 CCR7 CD33 CD3G CD55 CD63 CNR2 CRTC3 CXCL1 EZH2 FCGR3A FGF2 FKBP4 FTL GRIN1 HAL HDAC9 IL17C LAMP3 LRP1 MYC NUCB2 ST3GAL6

Column: Table2.XLSX-Sheet1-Unnamed_10
Caption: Click here for additional data file
Genes (28): ATIC ATP6V1A CD151 CD36 CD69 CFL1 CFLAR COL4A1 CSF2 CYTH1 DEPDC5 DUSP2 EIF1 FERMT3 GDE1 GLUD1 GNG7 GPR18 HDGFL2 HLA-DQA1 HLA-E HSPA6 IL17F INKA2 LRRC42 NRP2 OFD1 RUNX2

Column: Table2.XLSX-Sheet1-Unnamed_11
Caption: Click here for additional data file
Genes (28): ATP5F1A BCL2L1 CD47 CD8A CDK5 CEBPA CMKLR1 CYLD DAXX DAZAP2 EIF4A1 ESCO2 FFAR2 GM2A GPSM3 HVCN1 IL17RC IL34 ITGA9 KLRC1 KRT86 MARCO MICAL3 OGT OSBPL1A PDE6C PORCN SORL1

Column: Table2.XLSX-Sheet1-Unnamed_12
Caption: Click here for additional data file
Genes (28): ADA2 C1QB CAPZA1 CD48 CETN3 CTBS DAPP1 DGKH ELMO2 ETS1 FPR1 FUT4 GUSB IL10RB IL17RE IL18BP MAK MLST8 MMP12 NCOA4 PDE4B PDIA4 PKD2L2 PSMC4 RNASE3 RUBCN SOX5 SPIB

Column: Table2.XLSX-Sheet1-Unnamed_13
Caption: Click here for additional data file
Genes (27): CD52 CLEC10A CSE1L CXCR1 DLL4 ELMOD3 EXO1 FCRL6 FPR2 FYN GPR65 HLA-DOB ICAM2 IL1RN IL23A IL4R KLRF1 LILRA5 MNDA NCF1 NEFL PHLDA1 S100A4 SERTAD2 SNURF STAT5A UPP1

Column: Table2.XLSX-Sheet1-Unnamed_14
Caption: Click here for additional data file
Genes (26): CD53 CLEC4A DPYD ENTPD5 EXOC6 FLT3LG FRAT2 GEMIN6 GLIPR1 HIVEP2 IL21R IL32 IL5RA ILDR1 ITGAL LGALS1 MRC1 NOL11 PDGFRL PLA2G4A RDX SIGLEC8 SIRPA SPCS3 STAT5B STEAP4

Column: Table2.XLSX-Sheet1-Unnamed_15
Caption: Click here for additional data file
Genes (28): CCNA1 CD59 CSF1R ERBB3 GNLY GPR27 GSS GZMM IARS1 ITGAM KIR2DS1 LAMP2 LONRF3 MAPK7 MARCKSL1 METTL21A MGAM MS4A6A NTRK1 P2RY10 P2RY14 PNOC PTGS1 RAB27B RRAGD SLC6A4 TLR9 TMED2

Column: Table2.XLSX-Sheet1-Unnamed_16
Caption: Click here for additional data file
Genes (27): BTNL8 C5AR2 CD6 CEACAM8 CTSS DACH1 ENG F11R FCRL2 GPT2 HAPLN3 IFITM2 ITK KIR2DS2 KLHL7 LILRB5 MBP PARVG PELO PTGS2 RARA RBMS3 REPS1 SH2D6 SP100 TACSTD2 TOGARAM2

Column: Table2.XLSX-Sheet1-Unnamed_17
Caption: Click here for additional data file
Genes (26): BACH2 CD68 CLIC2 CXCR2 DAPK2 EGR3 FCAR GZMA HLA-DMB INPP5F ITGB1 KIF11 KIR2DS5 KLRG1 KRT80 MMP15 NOS2 PLEK PSAP RNASE2 RNF125 RNF128 SCG2 SYNM TNIP2 TXNIP

Column: Table2.XLSX-Sheet1-Unnamed_18
Caption: Click here for additional data file
Genes (26): ABCA1 ADGRE3 CAVIN2 CD7 COX7A2L CR2 CYRIA DPP4 GZMH HLA-DPA1 HSPA4 IGF1 ITGB2 KNTC1 LAMC1 MS4A2 PILRA PNPLA6 PRSS23 PTGER2 RAB38 SIGLEC1 SRA1 STAP1 TMPRSS3 TNFRSF10C

Column: Table2.XLSX-Sheet1-Unnamed_19
Caption: Click here for additional data file
Genes (23): ABCB1 BASP1 CD96 CREB3L4 FASLG GATA3 GZMK HLA-DPB1 HSPB6 ITGA2B KLF5 LCORL LRRC32 NUF2 PLAU PTGES2 PTGIR SIGLEC14 TAGAP TCL1A TMBIM6 TNFRSF11A TNFRSF6B

Column: Table2.XLSX-Sheet1-Unnamed_20
Caption: Click here for additional data file
Genes (23): ADAMTS12 AKNA BIRC5 CFHR3 CSF1 CSF3R FCGR1A GABARAP IFI16 IGSF6 IL2RB ISM2 LMNB1 LSP1 MC5R PQBP1 PRC1 S100A8 SIGLEC6 ST8SIA4 TOX4 TREM1 ZCCHC2

Column: Table2.XLSX-Sheet1-Unnamed_21
Caption: Click here for additional data file
Genes (21): ANK1 ARHGAP25 CDC25C CHRM3 CSNK2A2 FN1 GPX1 HK3 ITIH2 LCK LIME1 MICA NDUFB9 PSAT1 S100A9 SLC18A2 STAB1 TAL1 TEX264 TREML1 UBA52

Column: Table2.XLSX-Sheet1-Unnamed_22
Caption: Click here for additional data file
Genes (20): AMPD2 ANKRD22 CCL21 CDC7 CLEC7A CSTA FSTL1 IKZF1 KDM4C KRT23 LTK MPL MPZL1 NCAM1 PKM RGS1 RHOA TFEC ULBP1 VNN1

Column: Table2.XLSX-Sheet1-Unnamed_23
Caption: Click here for additional data file
Genes (18): B3GALT2 CD27 CENPF CLTB COL23A1 CSTB FABP1 FES FUCA1 KIR2DS4 NCR2 NFKBIA NKG7 PROK2 RTKN2 SFXN3 SLC25A37 TIPIN

Column: Table2.XLSX-Sheet1-Unnamed_24
Caption: Click here for additional data file
Genes (18): C1orf162 CAMTA1 CD38 COL4A4 CTPS1 CXCR6 FABP5 GBP3 KIRREL3 NPL NRP1 PIK3IP1 RALB SAMSN1 SETD7 SIRPG TNFSF14 TPK1

Column: Table2.XLSX-Sheet1-Unnamed_25
Caption: Click here for additional data file
Genes (17): CCR9 CLEC17A COL5A3 CTSD DHFR FADD FZD2 GLS2 PDCD1LG2 PTRH2 RETNLB SDCBP SELL SIK1 SMAD4 TREML4 UQCRB

Column: Table2.XLSX-Sheet1-Unnamed_26
Caption: Click here for additional data file
Genes (17): CD40 CLEC9A DAB1 EVI5 FST GASK1B GRB2 MFAP3L NFATC2IP PDCD6 RNF141 STX4 TIMM13 TRAT1 TRIB2 USP9Y VNN2

Column: Table2.XLSX-Sheet1-Unnamed_27
Caption: Click here for additional data file
Genes (14): DLEU7 GATA2 GSTA4 HNMT LST1 MICB MINPP1 PRDX1 PTGDR2 SEC14L1 TRADD WIPF1 XPO6 ZAP70

Column: Table2.XLSX-Sheet1-Unnamed_28
Caption: Click here for additional data file
Genes (13): BCL2 CLEC4C DOC2B GMPR HELLS IFT80 KIR2DL1 MSRB1 RAE1 RPS24 SLC15A3 VIM ZCRB1

Column: Table2.XLSX-Sheet1-Unnamed_29
Caption: Click here for additional data file
Genes (11): CD4 CDC5L EMP1 EMP3 HDC IL26 KIR2DL3 RAET1E RPS7 TNFAIP2 XRCC6

Column: Table2.XLSX-Sheet1-Unnamed_30
Caption: Click here for additional data file
Genes (10): CD300LF F12 FGF18 HEY1 KIR3DL1 LAIR2 NME8 RPS9 SIGLEC7 UBD

Column: Table2.XLSX-Sheet1-Unnamed_31
Caption: Click here for additional data file
Genes (9): ABTB1 ACTR3 DBNL FRMD4A FURIN FUT5 HOXA1 KIR3DL2 SIGLEC9

Column: Table2.XLSX-Sheet1-Unnamed_32
Caption: Click here for additional data file
Genes (9): CCL13 CRYBB1 FZR1 GAB3 HS2ST1 KLHL21 NCR1 RAB1A TYRO3

Column: Table2.XLSX-Sheet1-Unnamed_33
Caption: Click here for additional data file
Genes (7): CHST12 FOSL1 GATM HRH1 HS3ST1 PHRF1 SLA

Column: Table2.XLSX-Sheet1-Unnamed_34
Caption: Click here for additional data file
Genes (7): BCL11B CLIC3 GFPT2 HLA-DQA2 IGFBP5 TSLP WNT5B

Column: Table2.XLSX-Sheet1-Unnamed_35
Caption: Click here for additional data file
Genes (6): CDH3 GPR25 IVNS1ABP KANK2 SIGLEC5 SLC7A7

Column: Table2.XLSX-Sheet1-Unnamed_36
Caption: Click here for additional data file
Genes (6): GREM2 KIR2DL2 LDB3 MYL6B SLAMF9 SPP1

Column: Table1.DOCX-0-Genes
Caption: Click here for additional data file
Genes (33): AIM2 CASP1 CASP3 CASP4 CASP5 CASP6 CASP8 CASP9 ELANE GPX4 GSDMA GSDMB GSDMC GSDMD GSDME IL18 IL1B IL6 NLRC4 NLRP1 NLRP2 NLRP3 NLRP6 NLRP7 NOD1 NOD2 PJVK PLCG1 PRKACA PYCARD SCAF11 TIRAP TNF
